Paper: PMC8612980
Gene lists read by software from the paper's tables and supplementary files (Rummagene). Names were converted to human gene symbols, whatever the organism studied; row order is not kept.

Column: v1.xml-Table_1-Sirtuin
Genes (5): SIRT5 SIRT3 SIRT1 SIRT6 SIRT2
